Gene lists read by software from the paper's tables and supplementary files (Rummagene). Names were converted to human gene symbols, whatever the organism studied; row order is not kept.

Genes (1088): KLF17, MED13L, SLC35G1, PURB, HECA, ABCA10, TRIM71, PCDHGA11, PREX2, STK3, PPP1R3D, EGR3, RUNDC3B, CEP126, SEMA3E, VEZT, PTPRK, CDC20B, FGF14, BNC2, SNX16, STRBP, CDH7, ANGPTL3, MPZL2, CETN3, MPDZ, AMER2, PLCXD3, ATG12, SCN2A, COBLL1, TMEM184C, GADL1, SHPRH, BCL11B, IRX2, DGKB, NPTX1, HAS2, RUFY2, TMEM135, DLEU7, MAGEB18, NAALAD2, TAB3, RREB1, LRP1B, KBTBD7, CSMD3, ZNF772, FZD5, RFX6, SOX9, TRMT10A, TDRD6, NEBL, WDR36, MRPL19, SLC12A1, CAV2, EPS8, CALCRL, NAALADL2, NUP42, DPP6, ADAM22, ATP10B, XKR9, KITLG, ZNF100, FSD1L, GFPT1, MSL2, ARHGAP28, RMDN2, CEP128, GKAP1, RRP15, IRAK1BP1, ADAMTS5, PSD3, ESYT3, PAK3, ZNF519, STAMBPL1, DOCK4, EMC2, YWHAG, ADGRF5, ALKAL2, RELN, TRIM9, PIEZO2, KCTD1, UNC5D, MTUS2, TRMT13, KPNA5, GNB4, FGF13, CCDC149, ATXN1, ZFP30, ZBTB18, ACTBL2, TNPO1, PM20D2, DOCK7, FEM1C, CFAP69, PDE1A, PCDHB13, PLD5, NELL1, CAMK4, MOCS2, EEA1, PTPRB, SNX18, STEAP2, EMCN, ST3GAL6, ITPR1, CSRNP3, NEUROD1, RASSF6, GPR137C, SLC24A2, DNAJC24, DMD, LAMB1, TRERF1, FOXG1, PCDH9, CLUL1, KCNJ16, OMD, SOX11, FOXN2, SP4, IFT56, CDC73, TRDMT1, GOLIM4, GRHL2, WWTR1, CRIM1, NAV3, LMO7, DZIP3, A1CF, PPP4R2, GRID1, RAPGEF4, CEP290, CDK6, MOB3B, JAM2, RGS4, CNTN6, L3HYPDH, ESRRG, EXOSC7, PPP2R3A, ONECUT2, ERCC6, FREM2, PPM1L, LUM, CXXC4, MAP2, SPRY3, SLC1A1, ZNF827, PRUNE2, NTM, CDYL2, CALCB, IL6ST, LDLRAD4, ZNF623, BAG2, CLDN1, SYT14, RUNX2, ELAVL4, ZFX, ZNF518A, MYO1B, TENM3, EXOC5, PKP4, PLSCR4, POF1B, SHANK2, SNTG1, NAP1L3, TWIST1, KCTD8, RPEL1, SASS6, NEDD1, XKR4, TMEM209, OGN, ADARB1, PABPC4L, DTNA, FGF9, NECAB1, AKAP6, LRRN1, MYH10, TPH1, TTC28, EPM2AIP1, UBR3, FARP1, RALYL, PDC, RASGEF1B, MBD2, SPRY1, SCLT1, EVI5, UNC45B, MTTP, PIKFYVE, SIPA1L3, RRS1, CNKSR2, COL25A1, MINAR1, TENT5A, CCSER1, GPC5, UTP15, LIMCH1, TSC22D2, ESR1, ATXN3, IL1R1, REPS1, GRAMD2B, IL1RAPL1, TBL1XR1, GABPA, PTK7, FZD3, ZNF740, SETBP1, SEMA6A, ITGA1, HOMER1, FCRL4, USP6, SCML1, NNT, USH2A, FNDC3B, PLEKHA3, KHDRBS2, KLHL28, ACSS3, SLMAP, GLDN, ING3, DEFB127, MUC19, EDEM3, MET, GJA1, SOX5, KDM4C, RIMS2, TSHZ1, CAPS2, ZNF664, KRT222, TMEM168, UBE4A, ZNF471, MAD2L1, ITPR2, SGCE, TIAL1, ATXN7, DST, RBM26, KLHL20, SYCP3, BDNF, EPHA7, TCHH, ABCD3, FAM13A, FUT8, UBE2W, RORB, ST18, CEP44, DCLK1, ADO, ECM2, DNAH11, DNAH14, CCDC43, DTWD1, RASAL2, EEIG2, MEMO1, RNF2, ERCC6L2, SCAI, SYCP2, HDAC9, CACNA2D1, HOXA3, SIAH3, SCYL3, SERPINB13, UGT2B15, ZNF714, AFF3, KIF21A, PRTG, NRCAM, RAG1, KATNAL1, MAGOHB, BARD1, AASS, PPAT, APBB2, LDHAL6A, PRKG2, HACE1, GALNTL6, LRFN5, CNN3, GABPB1, FLT4, MNT, LRRTM4, RBM27, PRRG3, RUNX1T1, TM4SF18, STMND1, SATB2, SORBS1, LRAT, SYNCRIP, GTF2H1, ST6GALNAC3, STXBP4, PGAP1, NR2F2, FABP2, GRIN2A, IKZF5, DPP10, ZSWIM2, SNRNP48, PLEKHH2, GRIP1, TLCD5, RBM45, MRTFB, VCPIP1, ABCA8, PAK5, ABCA12, RGS17, BDP1, GMFB, NAA30, RSBN1, TMX1, DNAJC10, ZNF799, PRRG1, PAPOLG, SNX13, MYBPC1, ARHGAP5, NEGR1, LEKR1, KCNC4, FBXO15, CCNC, AP4S1, NOSTRIN, ARHGAP32, FMN1, CDH8, IGF2BP1, ANKFN1, GPR135, RAB11FIP2, BAAT, PMP2, PHF6, FMR1, SOX6, PDLIM3, ASXL3, MTMR7, NECTIN3, NEXMIF, NTRK2, CDH5, ZNF518B, TPRG1, TMEM200C, PPP2R2A, DLL4, PLS1, CDC40, CACNA1A, TANC1, MYO9A, PLK4, EYS, CCDC7, RAB21, CTTNBP2, VPS13A, PKD2, NEK5, SI, YY1, SUMO4, DUSP10, HMGCS1, ANKAR, PPARGC1B, BRWD3, FOXC2, HAPLN1, HHIP, LNPK, TRA2A, CYTH3, TRPC3, ARHGEF10, DUSP16, RAD21, RHOB, PFKFB2, NLGN1, GBP6, RPS6KA6, TMEM229A, ZC3H12C, BCL7A, PRIM2, ZBTB10, MYO16, LHFPL6, NOVA1, MIPOL1, TNRC6B, GLIPR1L2, DGKE, LONRF2, WASF3, NPNT, FGD4, TSGA10, FEZF1, PCM1, MYOZ2, PTPRQ, PCDHGA6, TENM1, RP1, DISP2, EPC2, UBAP2, TRPM8, TMEM126B, PAPPA2, MAGI3, ZDHHC21, CATSPERT, CNTLN, HELLS, RICTOR, ACADL, G3BP1, TRIM36, CAV1, LIPT1, TFAP2A, EXOC6, PTPDC1, CADPS2, RAP2A, FREM3, ZNF333, SOCS4, ARHGAP42, PLXNA2, ANKRD26, TRIT1, C1S, GULP1, MID1, CDC42BPA, ARMC1, FUBP1, QKI, NTS, SOCS6, NHLH2, ELAVL2, PCLO, PPP2CB, BMPR2, GUCY1A2, SEMA3A, LMO4, ATP8B2, B4GALT6, ZIC5, ATP11C, DOCK9, IRS1, NUDT6, SLC35F5, ANKRD31, CCDC90B, SKIL, NXN, COL6A3, LCORL, COL21A1, DCDC1, MYT1L, MMAA, DLGAP2, ETV7, SQLE, PIGU, FBN1, IL33, MARCKS, IMPG2, GRM3, ZNF451, PDS5B, VASH2, GCNT1, GART, INTS6, BICRAL, OTOGL, AUTS2, TTC7B, SOCS7, TJP1, OTUD6B, PALMD, SUPT20H, BEND3, CHD9, SLC35G3, SHOX, SKIC8, DAAM1, PCDHB3, MIDEAS, HSPA2, SLC38A2, KLF4, PLS3, FLRT2, GDF7, AMIGO2, PRKDC, PI15, EIF4E, GPHN, LCOR, PPP3CA, CDK8, FPGT, ARID1B, DENND1B, FAM229A, SLC38A9, EXOG, MYO3A, SLITRK5, CCDC150, AK4, CFTR, CCDC170, PRND, EPB41L4B, ENPEP, MICU3, GNG12, PCCA, CRYBG3, NHSL1, ADGRL2, NTRK3, BMP3, RAD18, TSPYL4, FSIP2, MTMR4, NLN, NRXN1, FHIT, BRINP2, FUT9, ARL13B, HAL, ETV1, ABCA13, ICA1L, TMEM106B, SIRAL1, DLC1, CACNA1C, KPNA4, CPLX4, ANKRD1, PHACTR2, PEX5L, NFIA, SCN11A, GTF2A1, SLITRK2, BRMS1L, PDGFRA, TRIM2, PARPBP, SLC5A7, GPC3, SCN9A, DCHS2, ACVR1B, PAWR, UACA, YEATS2, BCL11A, BRAF, CRIPTO3, TRPM3, MIA2, RBMXL1, PRPS2, IL7, MDM2, WDR41, RALGPS2, SSPN, CAMK2D, TSHZ3, PGAP4, SPAG1, KHDRBS3, CNOT7, ZNF704, ADGRV1, MAML3, TLNRD1, DNAH7, CSMD2, ZNF532, MMS22L, AK7, PIGP, FAM177B, SPCS3, GRIN2B, GAS2, RANBP17, NPY1R, INO80D, TMEM67, ADAMDEC1, CDH2, LUZP2, EEF1AKMT2, PLD1, ZGRF1, DSC2, HDX, TPH2, MIER3, MBTPS2, PTGS2, SOX7, SNAPC1, GPLD1, COL9A1, ZNF154, GXYLT1, NEB, CCDC141, ELF2, RAPGEF5, ZHX1, SMIM15, ZDBF2, MSR1, REEP3, PGRMC2, SKIDA1, KLF12, DRAM1, RAP2C, MSI2, DPP4, ZMAT4, RIN2, SLCO1C1, FAM221B, DNAH8, TRDN, KLHL4, CPNE8, PCDH15, PDE11A, DNAJB14, CDH19, ENAH, ID1, ALG10B, TAFA2, ZNRF2, ODAD2, FGF2, ACVR1C, EYA4, ZNF385D, TMEFF2, PIAS2, FRY, FGF7, NEDD4L, NEK10, SFRP1, EBF1, ZNF716, HDGFL3, USP44, GRID2, KIAA1217, SLIT3, IGIP, ADGRL4, ANKRD50, LRRC37B, VPS37A, NAP1L2, DNAH5, NEDD4, TUSC1, MYO1D, CTNNB1, ZDHHC13, SIN3A, RPGR, PTCH1, LSAMP, KIF3A, VPS13D, SIKE1, USP43, TMEM47, SHOX2, ENAM, FBXO11, CD276, SERPINI2, HMCN1, THSD7A, ABCC9, BBS9, SEMA3D, CHAMP1, FRK, HIVEP3, AMDHD1, CLK4, UGT8, GPATCH2, ARHGAP21, NTNG1, APH1B, ZCCHC4, CNOT2, TNKS, GALK2, FGD6, GDAP1, WDHD1, PERP, OSBPL10, LARP4, SPIN4, SREK1, PBX3, PAXIP1, APOLD1, FXR1, UNC13C, AJAP1, SIPA1L2, ZDHHC2, FNIP1, DYNC2H1, CHODL, PCDH20, LRP8, SRGAP2C, WDFY3, MCCC2, CHL1, CHORDC1, RNF152, TMEM65, DLG2, DYRK1A, MYEF2, RBM46, MAPK10, TMEM33, KCNT2, BICD1, ZNHIT3, PAPPA, HELZ, RGS22, NALF1, CNTNAP4, VANGL2, SLC5A12, ZNF583, NOG, ZNF280D, RNF103, NCAPG2, FANCB, NPAS3, LDB2, RGS5, LYRM7, PIK3CG, SEC23A, ANK3, TMEM132B, ZNF257, CCDC14, SYT17, ABI2, ANXA10, GLI3, POU3F2, LIMD1, BBS7, MTF2, FRMD6, COL4A3, ACTL6A, CADM2, GJB7, CCPG1, PABPC5, HBS1L, MECP2, VGLL3, AHI1, PLPP3, SPOCK3, NCKAP1, SLC38A6, PDZRN4, KYNU, MCTP1, TRHDE, GABRB2, PCDHA4, FIGN, TMTC3, PEG3, SYNPO2, ZXDB, ZNF273, RAB30, KCTD12, H3C8, ERBB4, SCGB2A2, SCD5, ARID2, IGFBP5, MCM9, BUB1, PTPRD, FRYL, CYLC2, PIK3C3, CCDC15, ZYG11B, ENPP1, POLI, EIF1AX, ZDHHC17, VSTM2A, RAB12, TEK, SALL3, SCIN, GAN, CSMD1, ZBTB44, FAT3, NF1, CDH12, CCNJ, AADAC, TBC1D8B, MECOM, ENOX1, SULF1, PGM5, CBLB, NPAS2, SLC13A1, LDB3, MED13, ANKRD34B, PAX6, ARHGAP29, SCN7A, FAXC, RNF217, GABRG1, KCND2, FAM171B, ALDH1A3, TASOR2, ZC3H6, ALKBH8, MDGA2, NETO2, ZFHX3, GPT2, NEK7, SUPT3H, NUP54, STK38L, GRIA2, ZNF678, TDRD1, AGMO, ADAM32, RPS6KA5, FN1, SLC25A31, PLAG1, KANK1, ROBO1, COL19A1, CRISPLD1, ATG2B, ZNF462, CDH11, DMXL1, ANK2, TMTC1, STRN3, CADM1, HIPK3, SLC12A2, WASL, KRR1, GPATCH2L, VPS50, CELF4, UBA6, SLC25A46, STXBP6, DIAPH3, AKR1D1, CFH, LIFR, ZDHHC14, ITPRID2, SLC17A8, DRD1, NANOS1, PDGFC, RNPC3, ARHGEF26, PHLDB2, YTHDC2, COG6, MAGI2, ZNF367, PCSK2, RTKN2, SLC30A9, SPRED1, NPEPPS, ZBTB38, MAGI1, COX18, SPATA7, ART3, CDKN1C, MARK1, C1QTNF7, GRIK2, ACSL3, IGFBP3, LYRM9, E2F7, TMEM260, FASTKD1, DCBLD2, EMP1, TMTC2, METTL25, DGKH, TEX15, MAEL, GPAM, PTGFR, TMIGD1, PARM1, TMEM45A, RAPGEF2, SLC7A14, PRRC1, NPR3, ZNF726, MBTD1, KTN1, PCDH7, PGGT1B, HAUS3, SGMS2, ASXL2, SPAG9, TRAK1, GIPC2, NOL4, GPM6B, RDX, TEAD1, SMURF2, ABCA1, CXADR, APOL6, TMEM182, HSPH1, CP, JRKL, MAP9, SETD6, CDC37L1, DR1, FZD7, KCTD16, DISC1, TMEM26, MIS18BP1, LHX2, EFHC1, SMAD4, BAG4, CAST, PTPRG, PPIC, THUMPD2, ITGA11, SLC8A1, LRRC1, DACH1
Column: 41467_2020_17150_MOESM4_ESM.xlsx-Table_S3-WNT5A_correlates

Genes (265): FIS1, DCAF6, DHX29, SVBP, THOC7, RAB2B, ST13, BPGM, RPLP2, CPOX, HEPACAM2, CALM3, EIF3J, KIAA1586, BCL2L1, COPS3, DCAF12, MPP1, AHSP, EPB42, PPP1CB, HBB, PTGES3, JTB, UBAP1, HBQ1, SLC1A5, UBXN6, ATP5ME, PLEK2, FAM117A, CAT, GUCD1, CCNB1, CISD2, TENT5C, RAD23A, PRDX1, RNF10, KGD4, ZMAT2, UBL5, FECH, PCGF5, OSBP2, CMAS, FOXO3, ATG3, UFC1, RNF11, CD59, DCUN1D1, TRIM10, GYPB, PTTG1, CDYL, LAMTOR5, ATG14, C1D, GYPC, GID8, UROD, SKP1, IFI27, TRAK2, UBE2B, GDE1, BSG, RNF5, SERF2, PRDX5, FKBP1B, SNX4, SVIP, BIRC2, SAMD9, UBL7, AP2M1, USP7, SELENOK, RALBP1, EID1, PIP5K1B, PSMF1, UBE2C, HIGD1A, KAT2B, RPL38, HMBS, COX6B1, SMIM24, CLIC2, MOSPD1, ASNSD1, COX7B, HEMGN, KRT1, PDZK1IP1, PIM1, R3HDM4, POC1B, ISCU, UBAC1, RPIA, MAF1, FBXO7, WDR26, THEM5, ELOB, TOP1, RANBP10, GET3, HBG2, GPKOW, GATA1, MYL4, UBE2O, MKRN1, TFDP1, VTI1B, NAP1L4, MFN2, HEXIM1, BBOF1, VCF1, PTCRA, PCTP, CCS, FGFR1OP2, MIMS2, SNCA, BNIP3L, ASCC2, MMADHC, ATP5MF, PITHD1, ARF1, OPA1, TALDO1, POLR2I, RSAD2, GSPT1, YIPF6, PFDN4, PA2G4, PAGE2B, MYL6, EIF2S2, TCEA1, USP15, GABARAPL2, CRIPT, GMPR, CCNDBP1, OPTN, RIDA, FAHD1, CCNI, HAGH, RBX1, SLC25A38, MFSD2B, H4C3, ITLN1, BTF3, KLF1, MARCHF8, TESC, IFIT1B, ATP5F1E, GUK1, NDUFAF3, SLC4A1, FAU, EPB41, NDUFC1, JAZF1, MPC2, REXO2, TMEM86B, RHD, SLC25A37, SLC2A1, GPX1, MXI1, HBA1, RHCE, MAP2K3, GLRX5, TBCEL, RNF14, CR1L, TSPO2, TPGS2, HBE1, MINPP1, EMC3, PRDX6, ISCA1, EIF3K, GYPE, UBB, STRADB, EIF1B, YBX3, HEBP1, WASF2, COPZ1, HBG1, NRGN, SMIM1, ALAS2, COX17, HBA2, FKBP8, GPX4, MBNL3, SELENBP1, BSDC1, ARL4A, CKS2, MRFAP1, PCBP2, POLR1D, ARG1, RBM38, YOD1, YBX1, CTSB, GABARAP, PRDX2, SEC62, GYPA, RHAG, PCMTD1, ZNHIT1, FBXO9, DMTN, CHCHD2, BLVRB, RIOK3, OAZ1, PABPC1, CDC27, RPS12, SLC25A39, PIP4K2A, RPS11, SMIM5, HBD, WBP4, ANP32B, PNP, UQCR11, VCF2, SOD1, DCK, TERF2IP, TMCC2, HBM, CA1, ASF1A, E2F4, IFT52, TRIM23
Column: 41467_2020_17150_MOESM4_ESM.xlsx-Table_S3-LGALS3_correlates

Genes (400): MECOM, CCND1, NAALAD2, CDH4, HOXA10, ZNF407, TLCD5, PIK3CG, SLC1A7, MGAT5B, LMO4, ATP8B2, TMEM201, TENT5A, BMP4, MNT, CDKN2B, ZNF726, SLC16A13, RAB34, CYTH3, TMEM33, ELN, AMZ1, NOG, THUMPD2, ZNF333, MCCC2, RANBP3, WIZ, SPAG1, CDKN1C, AFF3, SUPT20H, HAL, GRWD1, ANKS3, PEX5L, ZBTB38, EML3, BEAN1, EMP1, PDE11A, CAV2, CDH5, KCNT2, ITGA11, ATOH8, BBC3, CUX1, DISP2, EEF1AKMT2, TRERF1, ATP10B, MT3, DLGAP2, SEC23A, EPPK1, KCNC4, KRT8, DNAH5, RHOB, ALG10B, ZNF704, PSD3, ECM2, LDLRAD4, SLIT3, TPBG, AUTS2, PRKDC, EXOSC7, KBTBD7, CCDC71L, GPHN, TENM3, ZIC5, DST, SGSM2, USP44, FAM221B, HIVEP3, NOTCH3, HRH3, CRB2, ADGRD1, MSI2, MECP2, SYDE1, PKP4, IRS1, MORN2, MC5R, TDG, TNRC18, HES1, GINS3, G3BP1, DLEU7, SPSB1, CCDC15, ICA1L, PHKA1, NANOS1, PRRG3, P2RY6, PBX3, WFIKKN1, PLEKHG5, MMP28, ZBTB18, PRDM8, WNT5A, HOMER1, MAST2, PTX3, HPS6, PALM, MEX3A, RUNX2, RSBN1, F12, FBXL12, BAHD1, PGRMC2, RAX2, ZNF516, MINAR1, DBNDD1, CD248, UBE2E1, HIP1R, BCL7A, PIGP, GPR179, KIF26B, KLF9, ZNF835, SREBF2, BCL2L2, KCTD12, DACH1, NDRG1, ASGR1, SCN11A, GPR37L1, CRIM1, DUSP8, CCDC7, TUSC1, CLXN, TSHZ1, FAM229A, ZMIZ1, REM2, ADGRA2, SOX9, RGS11, PKDREJ, GRB7, FGD6, TSKU, RBMXL1, RAB11FIP5, SEMA4G, IGFBP3, PTK7, FZD7, GJA3, NUP42, C1R, PCDHB13, CEP126, GPC5, EXTL1, EFNB2, ERCC6L2, SUMO4, CCNJ, FNDC3B, ARID1B, SLC37A1, FEZF1, RGS12, MAPK12, DHX33, BCL11B, TMEM67, RAPGEF5, FSD1L, HOXA3, BEND3, WNT7B, CDK5R1, NR2F2, TTC7B, CMTM4, GAS1, SOX11, LIPT1, TFEB, MAML1, RREB1, GPR20, ZNF273, ETV7, DSC2, ID1, NF1, GTPBP3, TTC28, HDGFL3, PRND, RP1, GDAP1, CXXC4, MSL2, SHANK2, ONECUT3, ADGRF5, ZDHHC14, ZNF740, ZC3H4, CACNA1C, MAP3K11, ALPI, SLITRK5, LRFN1, GAS2, LSM14B, ZNF697, KIRREL1, SKIDA1, PCDHA4, SALL3, DCHS2, SOCS4, UBE2Q1, PLS3, KIAA1217, ZNF154, LZTS3, PHF6, DUSP10, WASF3, NECTIN3, EPN1, CHAMP1, TRIM62, ATXN1, COL25A1, RRS1, SCN7A, SCAI, ESYT3, BICD1, SLC35F5, ZCCHC3, ZCCHC24, TP53INP2, SEMA4C, MTUS2, BCL11A, ARID2, ZDHHC8, RGS17, AKR1D1, LAMB1, TMEM169, GLI3, TNKS, MFRP, CXADR, LZTS2, AMOTL2, IRAK1BP1, GLDN, ZBTB46, IRX2, TMEM229A, TANC1, FZD4, GAS6, GNB4, SNX18, SHOX2, PIGU, FLT4, SLC5A10, KLHL34, ZNF319, CTIF, SQLE, PDIA2, ROBO1, GFPT2, SLIT1, COL9A1, OSR1, NUPR1, LRP3, ALDH1A3, ATP2B3, LHX2, TSC22D2, FLRT1, TSHZ3, CDC42BPA, NFE2L1, TLNRD1, TMEM260, DUOX1, LEKR1, ATP1A3, USP43, MYO1B, ALKAL2, NAP1L3, CASKIN2, DHH, DRD1, KAZN, USP6, ZSWIM4, SH3PXD2B, SLC35G3, GALNT9, TWIST1, LSAMP, RNF44, INO80D, ADAMTSL5, TPRN, ADAMTSL2, ZNF462, LRP1, PASK, THBD, P4HTM, PKP3, FASTKD1, RGS5, PTPRS, SKIL, ATP13A1, ADARB1, CDK6, DOCK4, PHRF1, ADAMTS7, CCDC43, SIAH3, GALNTL6, SLC9D1, COX18, CAVIN1, NABP2, CHORDC1, RAB11FIP4, FGD4, SMAD6, MMP17, MARCKS, AJUBA, ARHGEF11, PHF21B, LDB3, KATNAL1, TESMIN, DLL4, FOXC2, SHH, ANKRD35, CYP1A1, CLUL1, MTF2, PRRC1, SIPA1L3, PCDH9, NCAPD3, NPEPPS, CSMD1, MTTP, RIN2, NACAD, YWHAG, SYCP3, SETD1B, L3HYPDH, SLC27A1, AP3D1, SCNN1A, TCHH, PPP2R2A, ZNF423, ARHGEF10, ERCC6, MCAM, KLHL28, TSPYL4
Column: 41467_2020_17150_MOESM4_ESM.xlsx-Table_S3-KLF4_correlates

Genes (99): CES1, HTR7, TXNIP, FLYWCH1, FADD, SIAH1, SLC1A4, EPHB6, SARM1, ITGBL1, IFT46, ADPRHL1, BCDIN3D, FOXD1, ZNF48, WDR73, ZNF622, GPAT3, ZFAND2A, AFTPH, ZNF442, LRRC8E, MRPS18A, MRM3, SLC35F3, PPP1R15A, ID2, SEC24C, WSCD1, DNASE1L1, CPVL, TIPARP, SUMF2, RASSF1, EEF1D, CAMK1, NFIL3, RRAGD, MB21D2, STAT5A, DDIT3, SDR39U1, TSPAN1, CLGN, LONRF3, ENC1, VMA12, MMP1, MAFF, HSPA1A, FAM219B, ATF3, ZSCAN21, SLC41A2, GATA6, POLR2I, POLR1G, CDK4, BEX2, RAB39B, KLHL21, SLFN5, GOSR2, BRF2, SQSTM1, DDT, PRSS3, DUSP14, ARRDC4, WDR74, SLC3A2, IL33R, FOSL2, SH3BP5, CEBPB, LAMP3, ORMDL2, HSPB8, ZNF593, HMOX1, COMMD3, MAZ, FTL, DNAJC9, RANGRF, ATG101, HEXA, LAMC2, KLF4, BLVRB, RHCG, SESN2, BCL2L1, XRCC3, SLC46A1, TXNL4B, WDR25, ZFPL1, PMP22
Column: 41467_2020_17150_MOESM4_ESM.xlsx-Table_S6-TOP_100_UPREGULATED_AND_DOWNREGULATED_GENES_WITH_LIN28B_CRISPR_KO

Genes (99): BMF, PDE8B, SLCO4C1, LSAMP, UNC5C, TMEM140, FUS, ASAP1, PBX2, ANP32B, VGLL3, HOXB8, HMGA2, SEC63, AKAP12, DICER1, NES, RUMY4, DOP1B, PLAGL2, MAP1B, MT-ND3, R3HDM1, DGKI, SV2A, CBX5, COL11A1, HOXB5, RPS6KA5, KIF26B, EPB41L2, RGS17, TTN, PRRC2C, EP400, GRHL3, CD276, PEG10, ARID3B, SCNN1A, WASF1, BCAS1, MT-CO2, SLC29A2, GUCY1A2, NID1, VAMP2, CADM1, SPTSSA, RFX7, SETD1B, SEC31B, FABP4, IGF2, CGNL1, SRRM1, ZNF814, HNRNPUL2, LIN28B, SIN3A, ADGRG6, TRPM8, HOXB2, CPED1, HNRNPA3, F2RL2, RERE, GABBR1, COL21A1, ADAMTS3, MT-ND6, MRTFB, SCUBE3, POGZ, TSLIG3B, PRP4K, LTV1, NFAT5, ZNF827, ALPG, NOL4L, SPARC, MT-CYB, MT-CO3, YBX2, MT-CO1, FN1, GDF11, COL1A1, MDC1, QPRT, TFAP2A, SHISA3, ZC3HAV1L, TFCP2L1, FASN, MARCKS, FILIP1L, MLXIP
Column: 41467_2020_17150_MOESM4_ESM.xlsx-Table_S6-Unnamed_3

Genes (35): KRT19, KRAS, SIRT6, WNT5A, FN1, ITGB3, POU5F1, LIN28B, KRT23, TGFBR1, MUC16, MUC3A, MUC17, NANOG, CDH1, LGALS3, PTPRC, SERPINE1, CSF3R, TGFB1, EPCAM, CD14, SOX2, ITGA2B, KRT7, KRT18, FCGR3B, MUC4, KLF4, MYC, KRT8, PDX1, HMGA2, IGF2BP1, CDH2
Column: 41467_2020_17150_MOESM4_ESM.xlsx-Fig_1B_S2ABC_S5_2D-Gene_log10RPM_1

Genes (9): MUC17, KRT19, KRT7, MUC16, KRT8, MUC3A, KRT23, MUC4, KRT18
Column: 41467_2020_17150_MOESM4_ESM.xlsx-Fig_S1A_S1B-Unnamed_0; 41467_2020_17150_MOESM4_ESM.xlsx-Fig_S1E-SAMPLE_ID

Genes (98): BMF, VAMP2, LIN28B, EPB41L2, IGF2, F2RL2, ASAP1, RFX7, YBX2, PRRC2C, GDF11, COL1A1, ARID3B, ALPG, GABBR1, CBX5, NFAT5, DOP1B, SETD1B, HOXB8, RUMY4, SEC31B, HOXB5, HNRNPUL2, FILIP1L, MT-ND6, CGNL1, SPTSSA, FUS, NES, COL11A1, SCUBE3, SV2A, MLXIP, MT-CO1, TMEM140, MT-CYB, FABP4, VGLL3, SEC63, MRTFB, WASF1, TFCP2L1, PEG10, PLAGL2, UNC5C, RERE, HMGA2, NOL4L, POGZ, SLC29A2, EP400, ADGRG6, R3HDM1, FASN, RPS6KA5, PRP4K, PBX2, TRPM8, CPED1, BCAS1, CD276, SRRM1, MDC1, SIN3A, GRHL3, ZNF827, TTN, ZC3HAV1L, MT-ND3, LTV1, ZNF814, RGS17, GUCY1A2, SCNN1A, NID1, QPRT, TFAP2A, LSAMP, MT-CO2, ADAMTS3, CADM1, SLCO4C1, MT-CO3, ANP32B, TSLIG3B, HNRNPA3, PDE8B, COL21A1, MARCKS, HOXB2, SPARC, KIF26B, DGKI, MAP1B, SHISA3, DICER1, AKAP12
Column: 41467_2020_17150_MOESM4_ESM.xlsx-Fig_S8E-Gene

Paper: PMC7335061 (part 2 of 2)
